Paper: PMC8626013
Source: Rummagene, which extracts columns of genes from supplementary tables. Genes are given as human symbols even where the study used another organism, and not in the table's order.

Column: cells-10-03217.nxml--Receptor
Genes (5): S1PR1, S1PR2, S1PR3, S1PR4, S1PR5
